Source: Rummagene, which extracts columns of genes from supplementary tables. Genes are given as human symbols even where the study used another organism, and not in the table's order.

Genes (108): BLOC1S4 GRK2 VCY GFOD1 FTH1 NPW GOLGA6C RPL7A FAM181B COX16 SULT2B1 H2AB2 DDX42 SAPCD1 OSGEPL1 H3C15 PPIAL4A TCHH GTF2I MTG1 SKI OR2B3 ABCC5 RPL18A CCL3 VCX3B HNRNPA1L3 CCL3L1 KMT2D PCDHB16 SPANXB1 OSTF1 OR10X1 POTEM ALDH2 MLKL HLA-B DHDDS IRF9 ALKBH2 P2RY8 H4C14 HSPG2 DDX11 NPIPA2 INPP5E SRGN RPS11 IGF1 VSTM2L TAT CHD4 NTS POTED CCDC30 OR2G3 OR2M4 RPL10 CLEC3A CD9 KERA SOX17 SSR2 SLC39A7 BCL2 NOP10 RPL29 PRDX4 BUD23 BRD2 TUBA1B ARL17B HMG20B HMGN1 POLR1E RPS16 KRTAP19-1 MUC2 H2AB3 ZNF785 PCDHB11 FZD2 HOXC5 NPIPA7 OR10A6 FOXD4L3 GNG11 HLA-DRA OR2A7 DACT1 SUMO4 NBPF15 PCDHB12 TBCA RPL28 FBP1 PRSS35 KRTAP13-2 CGA CCL4L2 AKAP17A ZNF99 OR6C3 EN1 HP VMP1 ARL17A KRT81
Column: 13058_2023_1668_MOESM2_ESM.docx-0-Genes
Caption: Table 3 and Additional file **2**  Additional file 2: Table S2. Differentially expressed genes associated with breast cancer according to MRI phenotypes in histologic subgroups. There were 143 genes that were significantly upregulatedor downregulatedwith of P < 0.05 and Q < 0.1 according to the MRI phenotypes in subgroup analysis. Pseudogenes or unidentified genes were not included

Genes (15): SLC39A7 HSPG2 KMT2D FZD2 PRDX4 MLKL CCL3L1 SRGN CLEC3A SOX17 VMP1 FBP1 CXCL10 CD9 ABCC5
Column: 13058_2023_Article_1668.pdf-3-Genes

Paper: PMC10311893
